Gene lists read by software from the paper's tables and supplementary files (Rummagene). Names were converted to human gene symbols, whatever the organism studied; row order is not kept.

Genes (328): ID1, SERPINB4, RPL10, RPL14, SLC25A25, AKR1C4, KRT73, ATP5PB, HNRNPF, TUBA1C, CHP2, BHLHE40, SSR2, FOS, KRT14, SLC14A1, IARS2, HDGF, CD3G, GLO1, S100A8, COX7B, COX6A1, RPS2, KRT17, MRPL9, IL36A, FABP5, MT-ATP6, RPL13, KRT75, RPS25, UGT1A1, THRAP3, CKB, S100A4, IER3, CLDN4, RTL8C, GLUL, MYL9, HDLBP, KRT3, GSTP1, EIF4B, TPM4, UBB, NPM1, RAB25, COX7C, RPL15, HNRNPH1, MYC, ACTG1, RPS18, GSR, PSMB1, ANXA1, RPL27, ATP1A1, TUBB, S100A2, PRR14, DUSP1, CA12, TMSB4X, RPLP2, THUMPD1, ENSA, SORT1, CD9, CHI3L2, MGST3, JCHAIN, HNRNPDL, S100A10, UBC, RPS14, ZYX, NUPR1, MYL12B, CMPK1, RPS23, DUSP7, BTF3, ECM1, TUBB6, RPS24, TGM1, UQCRC1, MT-CO3, CSTB, CA1, EHF, RPLP0, ESD, CD74, DYNLL1, SFT2D2, SLC25A5, ZFP36, H3-3A, NDUFS2, RAB13, BNIPL, RPS9, RPS26, TST, PMVK, TPT1, CSDE1, ECHS1, ATF3, UFC1, LDHA, NGEF, SFN, CERS2, PGAM1, TUBB2B, SQOR, ATOX1, GSTM1, SNN, RPL8, FTH1, RPL26, NFKBIZ, RPS12, NDUFAB1, RND3, FKBP2, MT-CO2, HSPB1, S100A11, H2AZ1, ATP5MC2, ATP6V1F, RPS19, FRRS1, RPS5, MT-ND5, TMBIM6, ISG15, PPIA, MAT2A, IL36RN, KLF10, UQCRH, SELENBP1, GJB2, NAXE, IGLL1, KLF5, PDZD9, ITM2B, MT-ND6, RPS27, ADH6, GNG5, ODC1, CCT3, TOMM7, WIPI2, RPL18A, MIF, PARK7, XBP1, DSG3, HSPA8, RPS15, DUOX2, HSP90AA1, ATP5PF, PPP1R7, PAPSS2, SLC50A1, EMP2, PTMA, CLCA2, KRT4, AKR1A1, EGLN3, SDHA, ERRFI1, RPL18, FABP4, LYPD5, CYCS, IVL, KRT8, MT-CYB, SPRR3, PRKAB2, RPL3, BTG2, BTF3L4, TACSTD2, PERP, RPSA, FOSL1, FOSB, CSAD, KLF4, RPL28, ARPC1A, COX8A, SULT1A1, CYP26A1, SERPINB2, ETFDH, ZFP36L1, PEX19, TUBA4A, PKM, KRT16, OVOL1, PRDX6, RCAN1, PSMA7, RPL17, GPX3, RPS8, HMSD, TSTD1, MT-ND1, LAMTOR2, SERBP1, RHOA, ACAA2, JUNB, TUBA1A, S100A12, RPL23, RPL36A, TGM3, EIF1, LAMTOR5, CDC34, NUDT17, SLC16A1, PRDX1, DUOXA2, MT-ATP8, KRT15, ATP5F1E, PSMB4, FTL, TMEM79, A2ML1, NR4A1, RHBDL2, PPP1R15A, ATP5MF, PNP, RPS28, UBE2Q1, SPTSSB, NDUFA10, ANXA8, RPL19, SNRNP25, RPL13A, CFL1, FMO5, MT1E, AHCYL2, ADAP1, YBX1, JUN, CYP1A1, RACK1, RPL23A, UQCR10, FAM162A, HMGCS2, RPS16, AHNAK, GSTA1, EGR1, IGFBP3, CHCHD10, RPL37, ATP1B3, PAQR6, RPL5, TMPRSS11D, PYCARD, CALML5, KRT12, HSPA1A, ECHDC2, PSAP, PPIF, STUB1, PDCD6, RHOB, HBEGF, HNRNPD, RPS11, TMSB10, UBA52, BNIP3L, DSC3, TAGLN2, CREG1, KRT36, DSC2, TMEM59, SDHC, CDKN1A, RPS15A, HNRNPA2B1, TUBA1B, EEF1A1, PALMD, ATP5PO, KRT6B, NDUFS5, PSMB2, RBM8A, LEPROT, PI3, MT-CO1, CAP1, UCHL3, LMO4, MPZL2
Column: 41598_2018_37397_MOESM4_ESM.xlsx-FISHER_D0VSD1-Gene_Name; 41598_2018_37397_MOESM4_ESM.xlsx-FISHER_D0VSD14-Gene_Name
Caption: we observed very low sensitivity for detection of temporally differentially expressed genes in Dataset **S3-(1)**  Dataset S3-(1)

Genes (1583): CRISP3, HIF1AN, RARRES2, CAP1, TOMM20, HNRNPUL2, HADHB, NDUFA9, SCLY, IL36RN, GAK, PCBP2, HMGB2, CST6, USO1, TAF9, TIPRL, PLEKHN1, SLC37A3, CRYZ, VPS29, DDX6, ARL8B, COX17, RAB13, ITM2B, SLC71A1, NT5E, OGA, MRPL36, GTF2H5, USF1, HR, GNB1, CD74, AKR1A1, BLNK, SCNM1, MOCS2, DUT, SLC35A3, CHMP4A, SND1, OS9, LMBRD1, HECTD3, MRPS31, PICALM, ZNF185, INPP5A, STMP1, PSMD2, NONO, SRXN1, SSU72, DSP, PRPF38B, SLC5A8, NAP1L1, MRPS18A, SLC16A1, RNF170, ZFP36, TSKU, RAB11A, CUL4A, MEA1, QSOX1, SEMA3B, MRPL43, SLC25A28, PSMB5, COMMD6, PTPRF, TIMM23, UQCRC1, RPL6, UQCRB, PDIA4, TMEM9B, MAGIX, MRFAP1, ABLIM1, RPL32, MYC, GLUD1, VCP, TGM1, IDH3B, APEH, GNAS, ERP44, FH, UGDH, PPIA, EGR1, UBQLN1, MMAB, SSR3, TST, PIGP, MTCH1, PCCB, HNRNPH1, ATP5IF1, SERPINB10, TMCO1, ABHD17C, SF3B2, RBM5, MIF, CD82, DSTN, EVL, DGCR6L, PALMD, NAPRT, A2ML1, ARHGEF16, SRP14, OSTF1, MRPL49, MT-CO1, SOD1, TKT, RPL31, RAB5A, PGM2, CIB1, IL1R2, TPRG1L, CSNK2B, TRA2A, ABHD6, MECOM, MT-CYB, ALAD, RPS18, LDHB, LAMTOR3, SEMA4B, PPDPF, MESD, STK25, ABCB8, LGMN, NIPSNAP1, ATP6V1G1, TAGLN2, ALDOA, GDI2, NSA2, INTS11, SENP2, SLC39A1, ACTG1, LAMP1, ARPC5, SUMO1, PEX19, YY1, UBAP1, RPL29, ERLIN2, FRRS1, PRDX5, TPM3, SRPRA, NRAS, MRPL24, HDGF, NHERF4, PKP1, FASTK, SELENOS, COPG1, EPAS1, YBX1, EIF4EBP2, BDH1, RAP1A, CLIC3, PPA1, DDB1, RPS19, H1-0, ATF3, H2AZ2, RPL37A, CSRP1, BNIP3L, MT-ND6, COX6C, NGEF, EIF2S3, RPS27A, RPS20, IL36A, RPL7A, DNASE1L3, NUDT22, DNAJC3, PHGDH, MPV17, TPMT, MRPL37, PGD, COX20, BPNT1, RPL39, KRT6B, CA12, TMEM63B, GALNT12, DNAJB6, RPS3, PPARG, RPL5, TUBB4B, H1-10, AK1, CSDE1, AGA, CKB, ATOX1, CMPK1, HSD17B8, CD3G, SLC25A24, ARIH2, RPSA, REEP3, ATP1B3, PKM, MBD2, DDT, ELF5, SAFB2, CCDC80, NDUFS4, TRIM29, EEF1B2, PQBP1, MMADHC, EWSR1, SPPL3, GHITM, GPBP1, CAPZB, HDDC3, MACROD1, IGFBP2, PLEKHA1, DNAJB11, KRCC1, ADI1, PSMA5, NDUFC1, SLC25A34, HMGCS2, RPS13, H2AJ, KRT73, SPCS2, SEC11A, TMEM14C, GSTM4, KLF4, CTSA, EIF3L, AK6, LDHA, CLTB, CARHSP1, TXN, RAD23B, AK2, EIF3J, TSC22D1, TMSB4X, ZRANB2, IGFBP7, HSP90B1, MAGOH, PPP1CB, MRPL3, RPL35, KARS1, SRSF11, P4HB, RUVBL1, MFHAS1, HNRNPU, RND3, PRKCSH, AVPI1, MRPS33, RPS12, PMPCA, DNAJC24, CTNNBIP1, NR4A1, PFKL, MGST3, VDAC2, FAH, EPHX1, DUSP1, MKNK2, DSC2, TMEM125, RPL38, COX7A2, SCAMP2, RPL17, ZDHHC4, ERRFI1, CYP1A1, FBLIM1, AKT1, IGFBP5, MAFK, TOM1, MNMIP1, RBM4, RPL3, LY6G6C, S100Z, MBNL2, RPS7, PHB2, SLC14A1, DYNC1LI1, BCCIP, PRXL2B, FOS, LGALS3, PRDX1, SFPQ, SAP18, MRPL39, SLC25A25, IMPDH2, EXOC3, KLHDC3, SDHC, FAM3B, KRT5, HNRNPA1, DNAJA1, IGFBP6, NDUFAB1, WDR1, FIBP, BTG2, TSPAN3, DTYMK, HNRNPH3, SMIM20, DPM3, TMEM79, OSBPL5, GOLPH3, IRF2BP2, RPS10, FKBP2, USP4, ARPC4, GBP4, UBE2L3, FASTKD4, GLO1, EHF, ZFAND6, ECHDC2, TBCA, TMEM141, NGRN, NDUFS6, TMEM51, AKR7A2, SUCLA2, KRT8, PLIN2, ANXA1, LMO7, IL6ST, RPS4X, TMEM254, TP63, COPS9, ANKH, NCOA4, SMARCA5, CDHR4, POLR3GL, RPL37, SERINC2, RPL9, F2RL1, GNL2, HSD17B12, HAGHL, SLC25A36, PPP2R5C, PSMG1, IFRD1, NDUFS2, PHF10, LMNA, MAT2A, AUP1, PSMD6, CRYL1, LEPROT, DPF2, SMG5, HDHD2, YWHAH, CCDC6, RPS23, AAMDC, TIMM17A, ARF4, UFSP2, CA1, EGLN3, WSB1, MRPL20, HPRT1, FAF1, HSDL2, NASP, MRPL17, SLC35D2, MAP7D1, RIOK3, FADD, FBP1, ARPIN, TM2D2, UBE2R2, CHP1, OGDH, UBE2E2, RFC1, TAX1BP1, CRIP1, EIF3I, DAG1, SLC25A5, SYPL1, PI3, POU2F3, PAIP2, SSR4, LYPD2, RPS2, HEBP2, PDIA6, DSC3, ING1, POLR2G, HNRNPF, APOD, N4BP2L1, PLS3, SH2D4A, SDHA, EIF4G2, LAMTOR1, UBL4A, ITGB5, GSR, RPN1, GRPEL1, SDHD, DSG3, SF3A3, GPC1, RHOA, PRKAB2, OCLN, SF3B4, TALDO1, DHX9, LZTFL1, GUK1, COL17A1, U2AF2, DUOX2, TMEM40, RPLP2, PDCD6, TGM5, KMT5A, PAQR6, TMEM171, ATP6V0B, HIPK1, SEC61G, DAPL1, HMGN1, EFCAB14, DDR1, TMA16, SDC1, PSMD13, HMSD, SORT1, C1orf116, MRPS22, LPAR6, ANKRD22, SMDT1, ISCA1, MIER1, GAPDH, MAPK1IP1L, RPS26, UGT1A1, JMJD8, FUT4, SARNP, HSPB1, SPINK5, MICU1, RPL14, CCN1, TUBA4A, KRT79, S100A8, NAXE, NUCKS1, FBXW11, ACAT1, PATL1, SMIM19, CYCS, CLDN1, EFHD2, TMED5, STXBP3, RAB4A, HECTD1, PPIH, GLRX3, SLC31A2, RHBDL2, BANF1, KLF10, PDLIM1, SACK1F, NEDD8, DCTN2, EPS8L2, RPS27, FCF1, PLPP1, QDPR, FRG1, MTA2, SLK, UQCR10, EIF1AX, TSTD1, TOMM22, TUBB6, ARRDC4, B4GALT2, NCSTN, CD151, ZDHHC5, MCU, DBNL, RTL8C, ANKRD13A, CFL1, RALA, NIBAN2, TXN2, RRAGA, CNN3, UBXN8, SULT1A1, PPP2CB, GJB6, SEC62, SMNDC1, SNX3, RPL36, MRPS25, ETFA, ANAPC16, PLP2, OSBPL9, CCT8, ZDHHC6, CCNL2, ACADM, MYD88, RPS14, RAB7A, CERS2, CTNNB1, SH3GLB1, JAK1, TACSTD2, CYP51A1, GLUL, RPL26, SYNCRIP, RPS6, CLDND1, SF3B6, CCT3, UGP2, ELOVL1, FLNB, HS3ST6, CBR3, CLCN2, MUC20, ARL4A, SEC13, MT-CO2, UBL5, MPC2, CTSF, PRSS27, TXNL1, XBP1, TSPAN7, GIGYF2, RPLP1, TARS2, CD81, TCN2, ZSWIM8, ATF4, GAS6, YWHAQ, VDAC1, TM9SF3, DNTTIP2, PSMD4, ALDH9A1, PCID2, DHCR24, HNRNPDL, MLEC, CAPN2, HSPE1, MINDY1, LMF1, BNIP3, TMEM167B, ARPC1B, COX7A1, ATP5PF, NOLC1, PPARD, S100A12, ABCF1, DLST, OCIAD1, DDX3X, UBE2J2, ARF1, IDH3G, DNAJC4, CTNND1, EIF1, RPS16, ETS2, AP3M1, SORBS3, CYC1, PMVK, SSR1, MYL12B, ARCN1, ADIPOR1, MRPL11, RCAN1, DDX17, SERPINB5, PSMA6, MAPK1, KLHL21, RAB1B, NDUFC2, EIF3M, THAP3, AIFM1, NSUN2, DAD1, H3-5, SF1, ANP32B, ARPC3, CINP, PIGC, CALML5, HNRNPA3, CYB5R1, CDK2AP2, BTF3, MPC1, AP2M1, MDH1, UBA1, CTDSPL, RPS17, CCNL1, PLK2, SEC61A1, KMT2E, NUDT4, FIP1L1, NDUFB8, BOD1, NDUFS8, NACA, IL20RB, RPS28, CLDN4, CCL2, EIF4G1, IDH1, NDUFB7, SLC6A8, MPZL3, PHLDA1, FPGS, ATP5PO, IFT27, TMPRSS11D, ATXN7L3B, MCL1, PSPC1, SLC31A1, CAMK1, FOSL2, SLC25A3, MT-ND1, ARGLU1, PPIB, LIMK2, CTPS1, PSMC3, ASRGL1, F11R, PGK1, MRPL32, PLAAT3, SERPINB2, MGST2, YIF1A, ATP6V1C2, SOD2, SACK1C, NDUFA13, SLURP1, MFGE8, STT3A, CHCHD5, RUBCNL, FTH1, NFKBIZ, SRSF5, SEPTIN7, TMPRSS11A, CDC34, BCO2, IMPDH1, SSBP1, HSPA1A, MT-CO3, ALG14, ZC3H12A, VPS4B, JUN, PTMA, PRSS53, CHCHD1, SELENBP1, HSP90AA1, SMPD2, GBA1, SARAF, EIF4EBP1, RPL11, PFDN2, SDF4, CWC15, S100A14, IVD, ATP5PB, ATP5F1E, S100A16, BTBD6, CPT2, SLC9A2, PDHA1, MTX1, PRDX2, RPL12, EIF4B, CNBP, S100A10, ADH5, SDHB, TAF10, RPL10, LAMTOR2, C1GALT1, DYNLL1, PTTG1IP, KLF3, CD3D, CROT, FAM204A, PTGES3, TMEM128, COX8A, POLR2H, CD164, CNDP2, RPL7L1, DLG2, SLC25A4, CLSTN1, DRAP1, SLC12A7, TRA2B, PDHB, KRT3, TUBB, RBP1, NSMCE4A, ATXN3, CTTN, LCMT1, TTLL12, KCTD1, RPL23A, DYNLRB1, GSTP1, EEIG2, NDUFS3, SLC20A1, AHCYL2, ALDH18A1, TMEM59, COA8, PLVAP, TCEAL8, FUNDC2, PFDN6, UBB, EIF3A, NDUFA5, FBP2, BCL6, COX7C, TMED2, CNOT7, CLTA, NDUFV3, NDUFAF3, FUOM, UHMK1, ENTPD5, GTF2B, COX5B, HNRNPD, RPL21, HNRNPK, KRT17, CSTB, MRPL21, ROMO1, SH3D19, RPS27L, MPZL2, NNT, PMPCB, TXNDC12, ZNF664, RPS3A, NUMA1, SRSF3, EEF1D, DHRS4, UBA3, EIF6, SNRPD3, PDZD9, AHCYL1, GSTM1, STK40, EPS15, ANK3, UFC1, UPK1B, KIF22, AIFM2, RAB21, LY96, BCKDHB, MT-ATP8, ALDH1A1, NADK, SFRP1, SSH3, GLYCTK, UGT3A1, THRAP3, HSPA8, RPL27A, VDAC3, ATP5MJ, DECR1, TMSB10, TMPRSS13, KRT78, DYNLT3, VPS26A, TSNAX, CYB5A, BCAS2, SIAH2, TPT1, RPS24, HOXC8, RPL7, ATF6, NDUFB4, COL4A1, DUSP7, CUTA, ESRRA, DDX39B, CISD1, SNRPB, TSG101, PGM1, CAPZA2, PSMB2, CASTOR1, ASB2, ACOT11, UQCR11, SDR16C5, ZFP36L1, GJB2, CIDEA, ACAD8, MRPL2, FXYD6, CPEB2, DUOXA2, COXFA4, GNAI3, YIPF3, D2HGDH, BHLHE40, KREMEN1, PCCA, ACAA1, FAM3D, MEGF9, NDUFA1, UBE2F, ANXA7, RPS25, CLIP1, NDUFB11, SAT1, SSR2, ME1, EIF2A, NUDT17, PSMB1, MANF, GNG5, HSD17B10, CTSL, MAPK13, SERF1A, PECR, BICDL2, GCNT3, CLCA2, CHMP4B, NTAN1, DUSP12, FNTA, MAP4, ACTR1A, ATP5ME, GMDS, PNPLA2, COPS8, COX6B1, TMEM45B, APH1A, ZDHHC3, COPA, DLD, RPS8, PA2G4, LAMTOR4, PDLIM2, CHTOP, HINT2, KLF5, NUPR1, TUBB2B, AIMP1, EIF3H, SPRR3, NAT1, PIGM, COQ2, TIAL1, MT-ND4, CAPZA1, SEC11C, COX7B, JCHAIN, CC2D1B, FOSL1, PIN4, CCT2, CYP2C18, ACAA2, RNF10, ETHE1, EGLN1, FUCA1, CST3, ECHDC1, SLIRP, PSMC2, STK24, ID1, CHMP2B, SET, SHMT2, SMC3, SAR1A, MARK2, SLC9A3, MT-ND4L, EIF5, CCM2, SHB, NTPCR, SSRP1, RELA, APLP2, RPL35A, ATP6V1B1, SYNGR1, MYO10, RBX1, SAMM50, TMX2, ABHD14B, HBQ1, MRPL18, OTUB2, COX7A2L, NDUFS5, COPB2, AEBP1, WBP1L, NAA50, NDUFV1, C2CD2L, CMBL, CDKN1A, RBM8A, AHNAK, CTSH, S100A4, LEPROTL1, MSMO1, UXT, ACO1, PTEN, RAB25, VPS28, PLPBP, TMBIM6, MFAP4, CNN2, TARS1, FAM3C, NUBP2, COX5A, GFM2, IL1RN, EZR, PNRC2, ERMP1, PHF5A, PSMA7, MDFI, ERLIN1, RPL36A-HNRNPH2, AURKAIP1, LYNX1, LDB1, NFE2L2, SEC61B, CCDC51, CNIH4, UQCC4, INSIG1, DAP3, CES1, A2M, LAMTOR5, IRF6, HMOX1, ABCB1, PPP1R7, RBM4B, NDUFA10, HMGCS1, RPL30, TMA7, GLRX5, ABCD3, SPTAN1, TMT1A, ECM1, CEPT1, TFG, UTP14A, NDUFB6, ZBTB7C, PPP1R14B, SLMAP, GSN, PPP1R10, PLPP5, PRDX6, GPAT4, CNOT12, IGFBP3, SVBP, OCIAD2, RPS15A, ACADS, MRPL9, SPTLC1, PRDM1, NPM1, ATP6V0E1, PAOX, BAG1, ATP5F1A, SEC24C, H3-3A, HSPD1, ALAS1, ATP5MK, SYAP1, INKA1, EPHA1, GTF2A2, LAD1, POLD4, RPL10A, CLK3, CPTP, ANXA2, MICU2, COMMD4, MMUT, ATP5F1C, PSORS1C2, ENSA, RPL15, HMGA1, CD9, SERBP1, TXNRD1, MT-ND2, IDI1, S100A9, CHCHD3, CCDC152, MRPS35, PARK7, CDC42SE1, ILF2, ATP6AP1, KRT15, PLCD1, ETFDH, BCL2L13, PSAP, FIS1, MORF4L2, PMF1, OAZ2, SLC67A1, HNRNPA2B1, RBP4, STIP1, RPL24, IGLL1, TAGLN, IARS2, FOSB, TPM4, CDC20, GSTA2, ZC3H11A, OARD1, NT5DC2, GOLGA7, IFITM3, FAU, MALL, MGST1, BSG, CPSF7, DECR2, CGN, CWH43, FABP4, SRSF9, COX6A1, TNFRSF1A, SFN, MRPS14, SYTL2, DPCD, H2AX, ATP6V1A, NDUFB1, MRPL23, DHCR7, HMGB1, MOB2, RPS19BP1, UBA52, NOC2L, UBC, ECHS1, CLYBL, PPIF, RPL4, ENC1, F3, SLC61A1, TM9SF2, CSAD, RPS29, PDCD4, EEF1G, RPL36A, NDUFB5, HADH, PIP4K2C, ATP5MC2, EMP1, AGPAT2, ENPP3, TOMM6, PCBP1, FGFR2, RPL13A, ARPC2, SLC26A3, JUNB, CDC42, ATP6AP2, ESD, PDZD11, CHMP5, SERPINB1, SNAPIN, G6PD, SPCS1, EMP2, RBP2, S100A2, PDLIM3, PIGY, PPP2R2A, WDR26, PDIA3, HRAS, LAMP2, TOMM7, ANXA11, RBMX, IPO13, PERP, NGLY1, CLIC1, ARF6, MT-ATP6, MYH9, SNRK, KRT16, IDH2, ATP6V1F, LGALSL, LAPTM4A, POLR2F, CAPRIN1, PEBP1, UCHL3, XPNPEP1, SLC25A1, NDUFV2, SCP2, HSD17B13, TPI1, SUB1, UBE2Q1, KGD4, GDI1, LGALS8, MRPS18B, RYBP, ASCC2, PROM2, PNN, NDUFB3, ENDOU, BRD2, ASAH1, PIP, PLPP3, RWDD4, STT3B, TOP2B, HAGH, FAM162A, POLR2I, MKRN1, PDCD10, EEF2, SDHAF2, CDK11B, UBXN1, PEX16, MED8, TIMM17B, MT-ND3, OTUB1, RPS21, FGFBP1, CCT5, AQP3, XPOT, CREG1, ERGIC3, ARL3, ATP5F1B, NET1, RHOB, ADAR, RPL34, SF3A1, SUCLG2, SPTSSB, SERPINH1, POLR2L, USP1, IER3, GSTA1, PABPC1, PPA2, GSTK1, PAIP1, EMC3, GOLPH3L, NIT2, KRTDAP, SERPINB13, MYL6, ARHGEF5, PYGL, ABTB1, EIF3D, ATP5MG, KRT12, CHCHD10, NECTIN4, AHCY, POMP, PNP, MT1E, HBEGF, UQCRH, RPL18A, EIF4A2, PGRMC2, UBE2D3, LMO4, CYP26A1, PRDX3, ABHD12, STAP2, SERPINB4, ACTR2, DDX24, NDUFB2, GOT1, RNF220, GRIP2, AQP5, CDK9, CACYBP, LIPN, UBAP2L, STOML2, COG2, CCT4, CEP170B, SHISA5, RGS5, EEF1A1, CS, SUCLG1, GTF2E2, LSM6, CAT, PSMA1, PPP1R15A, PCYOX1, COX15, ARPC5L, EIF3E, ME2, CLPTM1L, MCEE, MRPS27, ACOT2, UPP1, OVOL1, IMPA2, GJA1, IGBP1, GPSM2, PAX9, PSMB4, ARNT, RER1, PGLYRP3, AZGP1, ATP6V1E1, AMACR, HIBADH, DAZAP2, RPLP0, SH3BGRL3, CHI3L2, H2BC21, RHOG, MYL9, CRYAB, PDCD6IP, MID1IP1, VCL, CD44, LRRC40, BNIPL, RACK1, MACF1, ATP5MC3, CSK, ANXA8, CTSB, ACTA2, IQGAP1, PPCS, PATJ, SNRPD1, ACADSB, BUB3, RNF11, PTPN2, PAPOLA, CNFN, C6orf132, HSPB8, PKP3, KCNK7, KRT72, CMTM6, HTRA1, PGAM1, TMEM72, MT-ND5, KRTCAP2, SCD, ZMIZ2, NDUFB9, PTGR1, EPCAM, INF2, BAG5, FUBP1, TNP2, RHEB, GAL3ST2, HMGCL, HDLBP, TMED4, BAG3, DEDD, PPID, TMEM258, IVL, FDPS, CLU, CAPN1, TCP1, COX14, PCSK7, SQOR, HK1, RPL8, BZW2, POLR1D, PABPC4, BRI3, AKR1C4, EDF1, BAG6, ILK, BTF3L4, PAPSS2, FDFT1, CIAO2A, HADHA, MRPS30, CBR4, ADH6, MTCH2, SFT2D1, KRT77, MAPKAPK3, WSB2, FKBP4, ATP1A1, PIM1, RAB12, RANBP6, ARLN, VEGFA, HOMER2, DAP, MRPL30, ACTB, RGS1, ANP32E, B2M, LGALS1, S100A11, SCAMP3, VTI1B, ZYX, MRPS16, PNRC1, GNAI2, IFNGR2, KRT71, SGK1, DCTN3, DNAJC2, DHRS7
Column: 41598_2018_37397_MOESM4_ESM.xlsx-FISHER_D0VSD3-Gene_Name
Caption: we observed very low sensitivity for detection of temporally differentially expressed genes in Dataset **S3-(1)**  Dataset S3-(1)

Genes (1793): LIPH, LAMTOR4, SLC25A3, COPS2, WDR1, MTCH2, RER1, PMVK, LAMTOR3, CYBA, GOLGA7, SERPINB13, IL36G, COX7A2, REEP3, PMF1, TMA16, ATP11B, EAF1, PTGES3, DHX15, CTBP2, DFFA, PRKCSH, CSK, GNL3, LRPPRC, HSPA5, SPTSSB, PTMA, ADH5, TPM4, LEO1, CRISP3, CLDND1, MCEE, EIF4A2, BET1, MRPL14, SLC14A1, TP53INP1, FLNB, PGRMC1, PAM, LDHA, NUDT17, MACROH2A1, PICALM, FAM120A, NAA20, RPL5, S100A11, FOS, IL36RN, MOCS3, ANP32A, ENY2, RPL13A, MRPL18, TMPRSS11D, EEF1G, RNPS1, CDC50A, CYP51A1, MALL, CCDC47, PNKD, RPL36A-HNRNPH2, MRPS18A, PNRC1, NTAN1, RAB1B, PIK3R1, ATP6V1G2, CCT4, TFAP4, NR4A1, COX17, ASPSCR1, PTPN11, ERCC1, ETFA, TNFAIP2, DVL1, HNRNPDL, GSN, ATP6V1A, STX19, ANKRD22, ZKSCAN1, MIF, USE1, HSD17B4, SOD1, NSA2, UBE2N, KLF4, YWHAG, ALDOA, MFN1, MED28, TGM3, SNRK, JARID2, KLHL21, PPP2CB, ACLY, FAM204A, MT-CO1, KRT17, CD2AP, UBL5, DUSP1, DENND6B, CISD1, RPS15, IRF6, CTSL, CTDSPL, BZW1, CD3G, NAP1L4, CD34, CHRNA1, PPP1R7, IGFBP2, RPL36A, ARSB, SETD5, DPF2, SEC31A, ACTN1, CST6, GLRX5, BACE2, KRT23, RAB18, NACA, C6orf132, RBM39, SP3, SOAT1, EZR, MT-ND2, RPLP1, POF1B, MYL6, PPP6R3, IFT27, TMEM184C, PSMB5, TMEM125, KIF5B, TGM1, FBXL5, KMT2E, MEMO1, RAN, SEL1L, ITSN2, SUMO1, HDLBP, FAM162A, SRPK2, ECHDC1, RPL7, TJP2, BLVRB, MSN, EIF2S3, MCRIP1, MRPL58, RBM4B, SRRM1, HMG20B, SAMM50, TMEM258, YIF1B, CAPNS1, S100A2, NUCB2, MACC1, AQP3, NDUFA9, ERP44, ZFAND5, EFHD2, RAD23B, HMGB1, ETFB, KRCC1, PDCD4, OSTC, ACAT2, DDX5, PROM2, MCRIP2, GALNT1, LIX1, GMPPA, ZMIZ2, SETD3, TXNDC11, RPL24, RAB4A, PEX11G, TUFM, HMGCS2, MT-CO2, IQGAP1, RAD21, ABCE1, UFC1, INSIG1, RAB12, AK3, TMEM79, TMEM243, SDHD, ZNF33B, FKBP3, KDELR2, ERMP1, NHP2, PRDX3, RANBP6, UGP2, OCLN, ELOB, SFRP1, STK38, RASGEF1B, DSG3, RASSF5, BTG2, SLC25A33, RPS17, TAF10, MTA1, NDUFS1, EIF3E, F2RL1, COPS4, RTN4, COX7B, PPA1, PSMG2, SF1, TAGLN2, BSG, SNRPB2, AFDN, CDKN1A, SDC1, LGR4, TNP2, NPTN, OSBPL5, DECR1, PPIL1, EIF2S2, UNG, TGM5, SLC37A3, MIDN, SLC28A3, S100A12, NUPR1, CYP1A1, DLD, STAU1, ROCK1, EIF3M, SLC9A2, RAB5A, SPTLC2, PSMD5, SUCO, MYLIP, RPL37A, ROMO1, PDIA6, SRSF1, NDUFB3, HINT2, YWHAE, TPGS1, PSMB4, PERP, ETS2, EGR1, ELMOD1, SLC66A2, TFRC, MORF4L2, PSME1, LSM6, PDHB, RPS9, SC5D, UTP6, TMEM141, TES, SLC25A37, MCCC2, MYD88, SMIM15, SBSN, UBE2Q2, PPARD, CCDC51, GOLGA4, DUOX2, PISD, PAPSS2, TRIM28, RPL7A, GSPT1, SERPINB10, MRPL17, APOD, PFDN5, ME1, IL1R2, FAAH, PGK1, SLC30A1, PMPCB, ABHD17C, RTL8C, C1orf116, CRYL1, SRSF6, MGST2, MARK2, LGALS3, GNAS, LTV1, YBX1, ENSA, TMEM229B, TSKU, MRPL13, HIBADH, PSMD1, PSAP, ATP6V1C2, CANX, CWC25, TOMM20, FNBP1, C2CD2L, STT3A, H3-3A, FNTA, SOCS3, RGS12, SQSTM1, RPS11, LCP1, VPS4B, GABARAP, PRDM1, RMND5A, MT-ATP8, RPS25, MFSD6, SLMAP, RHEB, SACK1G, NOLC1, PRDX6, ISYNA1, DNAJA1, SCAMP2, DCUN1D3, FBXL19, LAPTM4A, MINDY3, ZNF655, MAT2A, FH, YY1, PLEK2, SRP9, CSTB, PDLIM1, WSB1, ANKH, PSMB7, SULT1A1, AIFM1, BUD23, COQ2, BAG5, LBH, KRT75, ZNF185, RPL29, HYI, RPS29, DCTN6, EIF6, TMEM147, LEPROTL1, MFHAS1, CCT3, RPS4Y1, CDK11B, VASN, RALA, ARCN1, POLR2L, CTNNA1, NDUFA1, MYO1E, MESD, NDUFB7, PCCA, GOLGA5, ZDHHC13, ARHGEF12, MPPE1, VDAC1, SSU72, OAF, MAPRE2, PTEN, RPL26, RYBP, RAB21, RPS4X, SELENOW, PNRC2, EEF2, TUBA4A, IL13RA1, EHF, GNB1, EEF1D, CAMK2D, DDX46, VPS36, RALBP1, LETM1, SLC25A25, NIPSNAP2, BCCIP, SRF, MYC, MPC1, RUBCNL, SOX13, CHCHD10, PSMD7, HMGN3, KRTCAP2, HADHB, STK24, CSRNP1, PPARG, ELP5, WWTR1, ATP6V1B1, CCDC167, ERO1A, RPS3A, PNPLA8, ACADVL, IVNS1ABP, DUOXA2, UCHL5, GFM2, C1QC, SAR1A, RCOR1, N4BP2L1, GRIP2, KRT78, KCTD5, ATF3, CNBP, ARGLU1, GNG12, MLEC, PNISR, CTSH, SULT1B1, SRPRB, ANTKMT, MRFAP1, GSTP1, TNFRSF10D, AMD1, RPL36, PSMB6, RPL27, DNAJC19, CLDN1, LAD1, AMACR, RPS24, NUDC, GAMT, SELENBP1, TRAPPC1, MT-ND3, U2AF1, BCAP29, ARPC3, HSP90B1, WTAP, PATL1, NELFCD, C1QA, ESRRA, ENDOU, DLG1, KRT19, HNRNPK, TOB1, RBBP7, CHST3, ISOC2, NET1, TFG, MRPL9, CEBPZ, OVOL1, COX20, SPPL3, DAP, GLRX3, ARFGEF1, LAMP2, KRT16, PFN1, KPNA4, ACTR2, PPP1R14B, LGALS1, SNX3, ANAPC11, HSPA8, JCHAIN, NDUFC2, BRD7, SIAH2, COPS6, FABP5, CTSB, MKNK2, KLF10, TMEM51, MAP2K1, DYRK3, RPS19, QSOX1, SNX8, SERPINB5, ARL4A, SERPINB2, SF3B1, TRAPPC5, GMPR2, TIPARP, GNG5, HNRNPC, TMT1A, RPL19, TSG101, GNA12, EIF3A, CAT, ATP6V0E1, SRRM2, RPS3, NGLY1, RPS14, TSPAN14, INPP5A, SAP18, ACTR3, MPZL3, DSP, VCL, NEDD8, EIF3D, IGFBP3, UBE2D3, NQO2, ISG15, AP2S1, MAL2, ACP3, MAGI1, NFE2L2, SKP1, VMP1, GTPBP4, HSP90AA1, SOX2, DENND10, CWH43, PRSS27, PARL, TPM1, FUT4, CLTC, SORD, SUCLG2, D2HGDH, HNRNPH1, MAPK1, MATK, ACOT2, PRDX2, CYB5A, ANLN, TP63, PPP4R3B, IFITM3, ATP5MJ, CSNK2B, UBE4B, TMED4, ELF5, RPN2, BZW2, CTNND1, GDI1, CHMP2B, RPSA, GPBP1, PAFAH1B3, COPS9, UBXN8, ATP2A2, CNOT7, NOP53, ODC1, PIGY, PDIA4, SSH3, KLF3, AHCYL2, DNAJC24, EPS8L2, CUL4A, HK1, NT5E, RPL17, PRRC2A, KLF6, WAC, NONO, MRPL41, NFKBIZ, SPTLC1, TALDO1, CLINT1, PLCG1, KCMF1, PPFIA1, MED29, PSIP1, TMEM40, PCYOX1, NDUFA11, RAB1A, RPL11, PTGR2, UBA52, CLTA, GSTM1, SQOR, RENBP, EML4, NME2, EBP, DSC3, ECHS1, PAX9, VPS26A, LMO4, PPA2, TXN, UBA3, TIAL1, MTIF3, PLAAT3, PUM2, SRSF7, PKP3, HMGA1, CAPZB, CSNK1A1, BPNT2, TSLIG1, UBE2J2, IPO7, FLT1, GRHL1, DSC2, MRPS30, RPL23A, RIOK3, CIAO2A, RAB10, IFNGR1, LRRFIP2, GNAI1, FKBP1A, HERC4, DPM3, RBMX, UXT, AURKAIP1, MAK16, COX4I1, MOB4, FAM20B, DBNL, MNMIP1, ACADSB, SMAD4, RHOB, CA12, RRP15, ARPC4, COPB1, TPMT, COX6A1, ARHGAP1, SS18, HNRNPR, EPRS1, TMED10, CDC42, MBNL2, ADIPOR1, SLK, TAX1BP1, RPS16, HEBP2, LY6G6C, MAX, ZNF664, CNOT12, BPNT1, SEC62, AKR1C4, ARPC2, TIMMDC1, MPZL2, KLF5, POU2F3, PRXL2B, PSMB1, NNT, YWHAQ, MBD2, BRD2, SYNCRIP, ALG1, SAFB, UBC, ARL8B, CHKB, B4GALT5, GPC1, RAB7A, EIF4EBP2, MYL6B, TIMM21, ANKRD13A, PIN4, RALY, ACTG1, FAS, UBE4A, NADK, SLC25A36, CD44, RPS6, MOXD1, TFAM, ELF1, TIMM23, ARF4, DYNC1I2, ANKRD39, PTOV1, LYPD2, LGALS4, SPRR3, SIN3A, NBR1, VAPA, RNASEK, CMBL, S100A8, RNF170, RPS28, ALOX15B, DNAJC3, ATP5F1E, MID1IP1, CLPTM1L, RPS2, TRIM62, NDUFS2, MRPS27, GAPDH, PGRMC2, CLIC1, NDFIP2, SRP54, EEF1A1, MGST1, CACYBP, GDI2, TRMT10C, SSR2, OSTF1, ZNF266, NOL7, SNRPD2, CPNE3, UBB, DRC12, LUM, CHMP5, H2AJ, ARF1, AHNAK, PAFAH1B1, MTCH1, RPS18, EGLN3, PRELID3B, BCAP31, CHP1, ANXA7, NAA50, NPEPPS, KRT10, PGD, ACAA2, IL1RN, ID1, B4GALNT2, RWDD1, YES1, AK2, RPS20, HIF1A, KRT6B, SERINC1, NT5C, GORASP2, TMEM50B, FADD, EIF4E, IRF2BP2, ATP5MC2, LAS1L, SERP1, NDUFB5, TTLL10, RPL4, BNIP3, UGT2A3, RPS13, HNRNPA1, NPM1, XDH, SLC25A5, RPL38, FBXW2, SEC24C, DDT, ATP5PF, SIRAL1, RPS5, ETFDH, MKRN1, HNRNPD, UBXN1, GLA, KREMEN1, SLC26A3, ATP5MC3, TUBB2B, RPL30, IARS1, OTUB2, PI3, BST1, HDAC2, SAT1, UACA, CROT, DDX24, SRXN1, VEGFA, SYPL1, DNAJB6, IK, SUCLG1, OARD1, PRKCI, FRG1, DNAJB11, CBR4, PLS3, TRA2A, PSENEN, IMPA2, SBDS, CLK1, BDH1, ZDHHC6, WDR38, PSPC1, TPD52L2, PRRC2C, DHRS7, KLC3, CFD, ACAT1, AFG3L2, MYL12B, PLA2G4F, DHRS4, RPL32, CCDC80, GID8, SRP72, ATP6AP2, ANXA5, SMARCA5, EPAS1, BIRC3, XTBD1, PYGL, MIX23, SSB, RPL10A, SPATA20, ABHD11, BKGD, VMA21, ABHD12, SET, NCKAP1, SRPRA, BNIP3L, DHX9, TSPAN3, HSPA1A, ACTN4, BTF3, TSC22D1, KMT5A, HOMER2, DNPH1, FNBP4, MSMO1, NUCB1, MRPL3, SEC61G, CCAR1, DDX6, PRKAR2A, PDHA1, PPP2R5C, TST, GPT, DBI, PLPBP, CYP26A1, NSMCE1, NTPCR, HMGCS1, NDUFV3, PTPN2, PDIA3, MRPS31, ASRGL1, NARS2, AP3M1, RPL22L1, B2M, CD81, IGFBP6, CLSTN1, IVL, SSRP1, ACOT8, BAG3, SSR3, POMP, ATP5IF1, KMT5B, FAM3C, YME1L1, ENPP3, SNX5, PKP4, B3GNT6, FBP1, MICU2, CFL1, TFB2M, S100A4, TIMM8A, PSMA6, MTX1, TSPAN7, LGALSL, TSNAX, GJA1, PDCD6, STMP1, MRPS2, PRKCH, PLPP5, PPTC7, TRIM29, MMADHC, MFGE8, BLNK, ZC3H11A, SGK1, NUMA1, RSRC2, GJB2, RPS23, ABLIM1, CTTN, CDC42BPG, EIF1B, PSMD12, GSK3B, ERLIN1, S100A14, HECTD1, PDAP1, PABPC1, SEC11C, TBL1XR1, COX6B1, PCYT2, DAG1, ATG3, YWHAH, CTNNB1, PKIA, PCBP1, KRT15, AUP1, MMUT, MAPK13, DGCR6L, MAPRE1, FTL, PAPOLA, PKP1, ATP5F1C, CAPRIN1, CNN2, ANXA2, HMGN1, PSMA4, MAPK6, GOT2, NDUFS5, EIF2A, BCKDHA, POLR2I, EHD1, CD47, CLDN4, COX5B, IER3, TUBA1A, TMX3, SLC9A3, TYROBP, RPL39, SMNDC1, RAB14, NCOA4, HNRNPAB, FOSL1, PPP1CB, RALGAPA2, ARF6, HBEGF, SPTSSA, TSPAN6, ATP5ME, YTHDC1, SDHA, MT-ND4L, TCTA, CCL2, DHCR7, API5, SLC12A7, DLG2, ING1, IDI1, DYNLL1, HAX1, FAU, NIBAN2, SQLE, C1orf122, PSMD2, MT-ND6, TMEM70, WDR26, NDEL1, ADM, POLE3, SMU1, BAG1, EXOC4, IL36R, TM4SF1, HMGB2, CEP170B, HSPB8, MCU, ATL2, RWDD4, IGBP1, RPL35, PRELID1, HNRNPH3, IL1A, ABCF1, RBM4, DGCR2, CAPN2, PLEKHA1, CST3, BAK1, SACK1C, MTHFD1, PRDX5, UQCR11, RPS10, STAP2, AKR1A1, UPP1, KRT36, RPLP0, ATP5F1D, IFRD1, NUPR2, FAM234A, TUBA1B, SEMA4B, SCO2, MARK3, GTF2E2, ISCA1, NDUFA7, PPP1R15B, PPP2R2A, CTSA, ALDH1A1, TM9SF2, BHLHE40, DCN, GLUL, SYTL2, SSBP1, PDCD10, PAQR6, EIF2S1, SOD2, PPP4R2, TRAPPC6A, KRTDAP, G3BP2, RPS15A, SCO1, UQCRB, CRIP1, NDUFA8, PGAM1, SMIM20, DNASE1L3, LRRC8E, EIF5, SDHB, WAPL, ME2, EIF4H, ITM2B, RNF8, CCT2, PABPN1, YWHAZ, ARL5B, TUBA1C, HNRNPF, UBL3, CHCHD3, FGFBP1, LZTFL1, VCP, LMBRD1, DDX1, ZDHHC3, CNFN, ZC3H15, PIGC, PSMC3, ERH, KGD4, AGPS, UBAP1, CALCOCO2, LBP, TXNRD1, SLC67A1, ARHGAP5, SH2D4A, SEC11A, MRPS33, PTGR1, ARL8A, MPST, SF3B6, STX3, PTMS, S100A10, EIF5B, RELL1, MRPL20, ANXA8, YIPF4, RAC1, ABCF2, CWC15, RPL8, VDAC2, FURIN, C8G, MAOB, RPS27, ZFP36L1, TMEM63B, S100A1, CAPN1, IRF7, STXBP2, ADGRF4, RPL27A, UBE2E3, PPP1R15A, HSD17B8, PPIA, PTP4A2, ABHD4, TMSB4X, SMS, ELOVL1, HNRNPUL2, MEGF9, CLPX, TMEM160, RPL9, ITGA6, EIF1, AZI2, OSBP, DUSP23, MAP4, CKB, XPNPEP1, EMC2, TEN1, GSTA1, CDK9, HSD17B12, DNAJA2, CYP1B1, MRPL27, RAB11A, TKT, PSMB10, FYTTD1, UGDH, ACTA2, PGM2, PFKFB4, GSDMC, PARK7, CLCA2, MARCKS, PIAS2, DARS1, PLPP3, STT3B, RPL12, NT5C3A, KCNK5, ALDH18A1, CAB39, EIF4G2, HIBCH, SPCS2, APLP2, OGA, SRP14, COMMD3, PSMG4, SRP19, PLIN2, SARAF, DHPS, PHGDH, THAP4, COX7A2L, HADH, TMA7, TARDBP, SDR16C5, CD3D, ENDOD1, ATP5MG, PSMB2, RBM8A, KTN1, FUCA1, IDH3G, RPL6, DLST, COPB2, SNRPA1, TBL1X, SH3D19, IER5, DDB1, BCO2, STRN3, DUOX1, PBDC1, DDX21, KRT79, LARP1, RAB25, PRKAB2, PSMG1, FIS1, TCEAL8, IDH1, TSTD1, TXNL1, PPP1R10, CHMP4B, MICOS13, PIK3CB, C1GALT1, PECR, LIPN, CRYAB, ITGB5, RABAC1, FOSL2, ANP32B, DNAJC2, GLRX2, CYC1, ANXA1, H2BC21, USP16, EZH2, HMSD, PITX1, PRPF40A, UPK1B, SERPINB4, NUB1, ALAS1, CMTM6, HSPD1, EGLN1, RPL13, PPP2CA, EIF3K, RPL18, TUBB, HSDL2, ECM1, VPS29, ATP5PO, OLA1, PEDS1, CCNL1, ARLN, SHB, COPG1, MED4, ATP6V1G1, USO1, TAB2, BICD2, PLPP1, HNRNPH2, NSUN2, HPRT1, RND3, HSP90AB1, PCCB, PPIB, CIST1, NDUFS8, TMEM171, NAT1, ETHE1, PEBP1, SDF2L1, LAMTOR2, H2AZ2, OCIAD2, RPL10, CCT8, KDM5B, MAPK1IP1L, SCNM1, RPL31, RHOA, MGST3, SDCBP2, SCD, APEX1, CCNK, MRPS10, RPL3, RPS26, DUSP7, CPEB2, STX17, SYVN1, MRPS16, NDUFA3, PNP, EIF5A, MVD, TPT1, PDCD6IP, SON, SNRPD3, H2AZ1, DSTN, CD74, YKT6, PAK1IP1, TUBB4B, PDLIM3, PTPA, ESD, NAXE, DNAJA3, IFNGR2, HNRNPA2B1, NDFIP1, ATP5MK, MDH1, SUMO2, UBE2B, ARPC1A, NFIL3, RBP4, ATP5MC1, TMPRSS13, TMPRSS11A, SACK1B, RSL1D1, RELA, CETN2, SELENOT, MYZAP, SRPK1, TECR, FBXW11, SEC63, HBP1, ARPC5, JMJD8, TPI1, CD164, NDUFB11, VAMP8, GALNT12, ARHGDIA, VSIG10, IL36A, KCTD1, UBE2S, ZMAT2, SLC16A1, FUBP3, EIF3G, MDH2, JOSD2, FBXO3, SENP2, LPO, BUB3, LGMN, CCT6A, STX7, NDUFA13, CLIP1, UBE2V2, NDUFB4, GPX3, GCHFR, TSPYL1, PSMA1, NDUFS7, MRPL24, SSR4, AQP5, RPS19BP1, IER3IP1, UBE2I, TM9SF3, FSAF1, CISD3, IARS2, TOMM70, EIF1AX, PSMC2, POLR2F, FOSB, IGFBP5, ABHD6, LMO7, ECH1, CPEB4, COX14, UBE2R2, BCL6, ESRP1, OCIAD1, EIF4A1, PLK2, ARRDC4, CRBN, FBP2, ANK3, RPL28, DYNLT3, COA3, HTRA1, ARIH2, MRPS25, UBE2L3, FAM177A1, GFUS, PAM16, SF3B2, NUCLEOLIN, UGCG, JUNB, CERS2, GNAI2, ADAM15, NDUFV1, VPS25, CHCHD1, RSL24D1, NDUFC1, SEC61A1, NDUFB2, RPN1, MTA2, CD9, VKORC1, EIF3H, ALDH6A1, TMED7, DERL1, ITGB1, ACTB, PSMC6, SUCLA2, RRAGA, GJB6, NMD3, CALU, FABP4, RCAN1, SLC20A1, CYP2C18, TOP1, GLMP, SERINC2, EXOC3, COPE, RACK1, UGT1A1, EPHB3, REXO2, HSPH1, LDB1, GOLPH3, GRHL3, ACO1, DDX3X, TCEA1, FKBP8, AZGP1, PSMA7, SFT2D1, SLC31A1, EWSR1, ZFAND6, PHB2, S100A16, ERRFI1, IGLL1, RPL37, PITPNB, RBBP4, PAIP1, CYFIP1, SEC61B, PRNP, MTFR1, TRIM8, KRT24, TMED2, ATP6V0D1, PHPT1, COL17A1, EMC3, RPS8, OGDH, PRSS53, SAFB2, RFC1, H3-5, IDH3A, ZBTB7A, GSR, DNAJC8, VTA1, CHMP2A, PSMD6, RBBP8, PNN, TARS1, TAF9, SEPTIN7, ZPR1, RPS21, CA1, EXOSC4, LYPD3, HSPE1, SNRPD1, ATOX1, DHRS7B, SP140L, MYL9, SSR1, S100A9, ETF1, IFRD2, SUB1, TOP2B, SELENOS, RBM5, IL6ST, CAPZA2, TMEM45B, SNX6, SNRNP25, GBF1, PPID, SMDT1, COX7C, CDC42BPB, GLO1, KRT72, MYO1B, PRKX, DNAJB9, CDC42EP3, BLOC1S1, SPCS1, PHF10, PREP, SERPINB1, EIF3J, HSD17B13, CTSC, LMNA, UCHL3, ZNF750, MAP1LC3A, SLC5A1, FAR1, RPS27L, TCP1, MMP14, ATP5F1A, MT-ND5, TRA2B, MTFP1, ENDOG, ZYX, LLPH, ELOA, PUF60, COX8A, IFI6, FOXP1, MRPL52, PSEN1, EPCAM, USP9X, MTDH, ALDH1A3, PSMA3, PPP3R1, HDAC1, PIM1, GRAMD2B, ASAH1, FAM135A, YWHAB, WSB2, FAM43A, RNPEPL1, HNRNPA3, ANXA4, SRSF5, GLUD1, RPL23, UBQLN1, FXYD3, NECTIN1, RPLP2, ATP1B3, LIN37, CYCS, ZFP36, CCT5, XBP1, UQCRC2, TRAM1, CRNN, RPL7L1, CDPF1, NDE1, LPAR6, NDUFA10, USP7, PPIF, OSBPL2, HNRNPU, TSPO, MCTS1, SPINK5, SRSF3, DPM1, MYCBP2, PPP4R3A, SND1, GHITM, HMGCR, HSPA9, EIF4G1, BTG1, RPL18A, ACSF2, PNPLA2, CALD1, TMEM128, MOCS2, RGS1, POLD4
Column: 41598_2018_37397_MOESM4_ESM.xlsx-FISHER_D0VSD7_W_B29-Gene_Name
Caption: we observed very low sensitivity for detection of temporally differentially expressed genes in Dataset **S3-(1)**  Dataset S3-(1)

Paper: PMC6345883 (part 16 of 17)
